Paper: PMC10142111
Source: Rummagene, which extracts columns of genes from supplementary tables. Genes are given as human symbols even where the study used another organism, and not in the table's order.

Column: molecules-28-03323.nxml--Proteins
Genes (14): ATRN, KNG1, SERPINF2, SLC25A6, SERPINA1, PZP, GPX3, ERVMER34-1, SHBG, ORM1, GSTP1, PON3, APOE, BTD
